Paper: PMC11340564
Gene lists read by software from the paper's tables and supplementary files (Rummagene). Names were converted to human gene symbols, whatever the organism studied; row order is not kept.

Column: main.nxml-Table_3-Name
Genes (29): AGO2, AMD1, ARHGAP12, BEGAIN, BHLHE40, CHKA, CREB5, CSNK1E, DDX3X, GAREM1, HSPB8, KLF5, KLHL30, LDLRAD4, MAFF, MSL1, NRIP1, P2RX5, PDE12, PLAGL1, PPRC1, PRSS23, SLC39A6, SPART, SRSF4, TGIF1, TP63, TRAF3, VASH2
